Source: Rummagene, which extracts columns of genes from supplementary tables. Genes are given as human symbols even where the study used another organism, and not in the table's order.

Genes (13): BIN1, ABCA7, MS4A4A, EPHA1, AKAP9, UNC5C, ZNF655, ADAM17, CR1, CLU, TCIRG1, TREM2, SORL1
Column: supplementary_tables_ddab090.xlsx-Supplementary_Table_1-Supplementary_Table_1_List_of_the_excluded_13_genes
Caption: CR1, EPHA1, MS4A4A, PLCG2, ABI3, AKAP9 and ZNF655 were excluded (number of genes =13) (**Supplementary Material, Table S1**)  Click here for additional data file

Genes (30): SLC35F5, NFATC4, STARD3, ITGA3, DUOXA1, ADRA2B, CARD6, PDE11A, MYO5A, CDKN3, SHANK1, RNMT, ETFDH, PRAM1, POLR3E, TCN2, TRAF1, HPSE2, CCSER2, CCNL2, FHAD1, SLC22A16, CALML6, CDC27, IL2RB, NCF4, COL6A6, CEP128, DDI2, XRCC1
Column: supplementary_tables_ddab090.xlsx-Supplementary_Table_2-Supplementary_Table_2_List_of_the_selected_32_variants
Caption: CR1, EPHA1, MS4A4A, PLCG2, ABI3, AKAP9 and ZNF655 were excluded (number of genes =13) (**Supplementary Material, Table S1**)  Click here for additional data file

Genes (5): MYO5A, ETFDH, COL6A6, ADRA2B, PDE11A
Column: supplementary_tables_ddab090.xlsx-Supplementary_Table_3-Supplementary_Table_3_List_of_the_variants_that_all_the_tools_predicted_pathogenic
Caption: CR1, EPHA1, MS4A4A, PLCG2, ABI3, AKAP9 and ZNF655 were excluded (number of genes =13) (**Supplementary Material, Table S1**)  Click here for additional data file

Paper: PMC8161517
